Source: Rummagene, which extracts columns of genes from supplementary tables. Genes are given as human symbols even where the study used another organism, and not in the table's order.

Genes (1070): CSF1, KMT2E, MAP3K5, JAK3, CHUK, ZNF3, XCL1, P2RX7, C4B, LAT, C4A, BMI1, IFITM1, EPAS1, RIGI, IL1RAP, CCL2, MINK1, MPO, CHD7, STK4, VAMP7, IL1R2, TAB1, F11R, PSME3, TANK, MX2, MR1, PSMB1, MAPK1, CCL13, CD79B, SLA2, CCL8, MAG, OAS2, PRELID1, GPC3, UNC13D, ERAP1, LYST, DUSP3, ITGA6, C5AR1, PTGER4, CSF2, ANGPT2, PSMA1, TPP2, HRAS, CD4, TNFRSF13B, RAC1, EP300, XAF1, TFE3, PSMD2, DYRK3, SOD1, SNRK, RPS6KA3, SLAMF7, PTAFR, POLR3A, HDAC9, SOCS1, BLK, PPP3CB, RSAD2, IP6K2, PAK1, BMP4, ENPP3, TBX21, BCL10, POLR3E, PRKCB, BCL2L1, TTC7A, RNF135, APLN, IMPDH2, KLF2, PECAM1, NCF4, KLRG1, CORO1A, MASP2, S100A9, CD47, C1RL, IL27RA, IGBP1, NRAS, SKAP2, MS4A1, TRIL, MNDA, TAX1BP1, RBM15, SERPING1, IRAK4, FLT1, WNT5A, RICTOR, PDE2A, MAPK8, IFITM3, EBP, CAV1, KMT2A, ERCC1, COL1A1, CALCOCO2, SAA1, LYL1, ADAR, MMP1, MAP3K7, TGFB2, SP100, SUMO1, SUSD2, CD180, IRAK2, CIAPIN1, STXBP3, TLR4, UBE2L6, RHOH, FGFR2, IRF3, IL23R, MAPK14, LILRB1, SLC25A38, ADAM8, EBI3, NCF1, PTX3, CPLX2, SIX4, CSK, CASP1, GPR183, ANXA3, SLC7A10, PRKD2, TEC, ACE, MASP1, BCL3, ATP1B2, TMX1, BLMH, C1S, PSMD10, SIX1, CST7, RPS6KA2, PTPN1, PNP, MAP4K2, AKIRIN2, NCOR1, PSMA7, MLST8, DUSP7, TRAF6, FOXP3, CD209, IFIT3, MS4A2, PDE1B, NOS2, MAPK3, SLC7A5, HMGB2, NBN, NOD2, PTK2B, MFAP2, PSMC1, CEBPG, SRC, ITGAL, GPAM, ETS1, EPHB3, CD22, CD3D, PIN1, MED1, ICAM3, TLR10, PBX1, ADSS2, IFNGR1, CAMK2B, MAPKAP1, MAP2K6, TFRC, IL10RB, PRG4, GATA1, HRH2, PSMD5, PROC, PSMB4, MEF2C, TET2, LCP1, PTPN11, PATZ1, CD46, NFATC2, PAG1, CNR2, TNFSF11, IGF1R, BLM, STING1, CLEC4D, CD19, SLC7A6, IFI6, IFI30, CALCR, APP, TXNIP, SHB, POU2F2, GAB2, SMARCA4, PREX1, CFB, BNIP3L, NCKAP1L, PELI2, HCLS1, MAPKAPK3, VPREB1, THOC5, POFUT3, BCAR1, PSMD13, AKT1, MT2A, IL7R, KIF13B, HSH2D, TBK1, LTB4R, FCGR3A, RELA, C9, ADAM9, VASP, CXCL12, ICOS, ENPP2, ATG5, CFI, ANXA1, S100A14, FZD8, ESAM, PSMC4, JAM3, TNF, AIMP1, CCL16, NFKB1, BMP6, ACIN1, VCAM1, CXCL14, CANX, LTB, GLRX5, CBFA2T3, STK3, RPS6KA5, DCSTAMP, PTPN22, CACNB4, FN1, SBDS, SMAD3, SP2, IL18BP, PIK3CB, HMGB1, DLG1, ECSIT, CTLA4, CD2, FLT3, SMAD6, NLRC3, CCR7, PRKCQ, CSF1R, TAL1, TLR3, ADAM10, UBB, C3, CEBPB, CD83, L1CAM, ICAM1, ROGDI, LY75, PROS1, TRIM32, KLF4, MIF, ITCH, PPBP, MAP2K3, IFI16, ARIH2, CCL19, MITF, CD86, CD164, SEMA7A, PSMB6, LTA, FST, CBLB, SLAMF1, PRKCD, ADD1, HFE, HDAC5, ITGA3, SIKE1, IL10, CARD11, PLG, MAP2K2, STAT5B, CAMK2D, GEM, NUP85, CAPZA1, ITGA4, CHRNA4, GATA2, TXNRD2, SHC1, BMPR1A, FZD7, IFNG, LCP2, ITGAX, PSEN1, ATG12, GBP2, MAP3K14, C8A, CRIP2, SKIL, MAPKAPK2, CCL17, ITIH1, CXADR, MAPK7, IL6, FOS, TAP2, SEC13, TNFAIP3, PSMC3, CXCL6, UBA7, ITGAV, TINAG, LGALS3, MAPK10, NCK1, GAS6, TIMP1, CXCL3, MAP2K7, CXCL11, TCF12, IL27, MAP2K4, RBCK1, C1QBP, NLRP1, TXK, KLRK1, GALNT2, CD177, IRF6, PSMB9, BANK1, PIK3R3, TNFSF18, NOD1, NLRX1, F2RL1, JAML, SYK, CASP3, IL18R1, GZMA, PTEN, SOX6, ITGAM, DPP4, C1QA, LY96, ELP1, VEGFA, IRF7, IL1RN, MST1R, SFXN1, RASGRP4, PPARG, PLA2G1B, BCL2, FCGR1A, PSMC6, EPHA2, IGSF6, PDCD1LG2, CDK13, LIG4, NFIL3, TNFSF13B, ARHGDIB, ASS1, GNL1, SNCA, SKAP1, SAMHD1, VNN1, TNFSF10, CCR2, NOTCH4, MAP3K1, SWAP70, CD247, IL12A, TRAT1, OSTM1, PSMB3, FLT3LG, RTKN2, TP53, SLC16A1, ISG15, THEMIS, TREM1, PSMD9, ATM, MTOR, PSMD12, JARID2, CAMK2G, NDRG1, PGM3, GRAP2, CDK6, NFKBIB, MAPK9, KRAS, SRPK2, CASP8, PSMB2, ABCB9, ITK, DUSP4, CXCR4, GLI3, ID2, KIT, PLCG1, IRF9, EDA, ILF2, RNF31, PSMB7, CXCR5, MYL11, BPI, CD96, TICAM1, CHID1, BCL2L11, FECH, RIPK1, LCK, G6PD, IKBKE, PIK3R2, MKNK2, RNF125, NHEJ1, TLR9, EPO, RET, HBZ, IL2RG, JAG1, ATP7A, JCHAIN, LEF1, MAVS, CFHR1, EDN1, GP6, POU2AF1, CR2, APOB, PRKRA, CCND3, CIITA, CD74, PDIA3, ELF4, TIPARP, CXCL16, MELK, PSMA6, GAPT, ITGAD, TXN, TRPV1, LIG3, NFKBIA, ATP6V0A2, CD34, NFKB2, XRCC5, TAB3, FCN1, DMBT1, CNIH1, CDC42, VSIG4, SLC7A7, SATB1, LRRC17, IL1B, CD44, C4BPA, CXCL9, TGFBR2, S100B, CYP27B1, SLC11A1, JUN, NCAM1, PCID2, IKZF1, TGFBR1, INPP5D, IRF2, SLC7A2, DNAJA3, BTLA, CLEC7A, NCF2, TLR6, PSMD14, CD48, CD40LG, PAK2, COLEC12, EDN3, POLR3C, AP3D1, TICAM2, SOS1, CLEC4E, CD79A, FOXJ1, SLC40A1, PSMF1, TREML1, SFTPD, CCL4, CCL28, GBP1, AQP9, CAPZA2, BLNK, SELPLG, GRB14, GPR65, CTNNB1, UNG, C1QC, JMJD6, B4GALT1, ROCK1, TAPBP, SPG21, VAV3, RPS27A, ENPP1, CYP19A1, PKHD1L1, CD14, OASL, SCG2, FANCC, SERPINB9, GCNT3, MECOM, PIK3R1, PNMA1, THBS1, CYBA, MYH9, PSMA5, CD274, HHEX, AQP4, PGLYRP1, IKBKG, TLR1, KDR, MALT1, WNT2B, FTH1, KCNJ8, PSMC5, TRIM56, ADSS1, MLH1, PODXL, C7, SAR1B, NUB1, ST6GAL1, MAP2K1, CCR5, CCNB2, IK, TGFB1, PSMD6, C5, CCL7, TCEA1, GPI, FAS, SIRPA, STXBP2, UNC93B1, CNPY3, CXCR2, USP18, SEMA3C, TNFAIP1, UBE2D3, RIPK2, PKNOX1, ADD2, HIPK1, NCK2, MSN, CXCL10, IRF8, CD3G, PSTPIP1, DUSP6, TLR8, ELK1, STAT2, BNIP3, EOMES, CCL27, NLRP3, IL23A, IKBKB, LIG1, PIK3R4, PLCG2, PSMB10, VAV1, YES1, CEACAM8, PELI1, PDPK1, KLHL6, NOTCH2, TKFC, THY1, TLR2, CD93, P2RY14, PIK3C3, TCF21, RFX1, TRIM10, IFNAR2, TACC3, CALR, IRAK1, JAK1, TRAF2, SP3, CD276, UBD, PRKCSH, CSF3, NKX3-2, IL18, CYBB, TAB2, MSH6, PRKX, MEF2A, CREBBP, SOCS3, KITLG, ATF2, CFH, DCLRE1C, SGPL1, CCL21, PSMD8, MAEA, HDAC4, HIF1A, PSMD3, BTK, ITPKB, IRAK3, BAX, MX1, PSME4, SRPK1, NOTCH1, PGLYRP2, CHIT1, XRCC4, MYO1F, DNASE2, CCL3L1, THBD, ABCC9, ZBP1, TPD52, CNN2, ZAP70, CYSLTR2, CD40, ADA, LY9, IL15, CXCL2, RPS6KA1, SOD2, TREM2, MERTK, MSH3, CTSC, RAB27A, EPB42, MMP9, CCL14, RPS19, CMKLR1, TRAF3, CTSW, PROCR, TEK, TLR7, EDNRB, CLEC4M, LRP5, FOXP1, HSP90AB1, CD28, DDOST, RUNX1, PPIA, THPO, LTF, PIK3CD, LNPEP, FLVCR1, GTPBP1, PRKDC, IFI35, MSH2, CCL26, FZD5, AXL, CD7, MEIS1, CAMK2A, SIGIRR, VTN, RGS1, IFNAR1, AGER, CD80, XRCC6, AZGP1, S100A12, TGFBR3, IREB2, MEFV, FYB1, CTSG, FCGRT, IL21R, LYN, CDK1, SLC30A8, KLF6, BSG, CD3E, PLEKHA1, CRKL, PMAIP1, C1R, PTPN6, IFIT2, OTUD5, COL1A2, YTHDF2, PSMB5, CLU, TWSG1, ITGB1, ERAP2, CCR1, SEC24D, PRDX3, TNFSF13, TAPBPL, CADM1, HOXB4, CD27, HELLS, RAG1, B2M, FGR, RELB, PPIL2, TRIM25, YWHAZ, ZBTB32, HPRT1, SEC31A, RPL22, NECTIN1, EXO1, PSME1, SIVA1, CFP, CD244, IFIT1, POLR3H, GRB2, SEC24C, JUNB, SH2D1A, CX3CL1, HIPK2, HERC5, DICER1, SEC23A, DLL1, UBE2V1, CD24, SEC24B, PAX5, ONECUT1, ATP1B3, IRF4, BST1, NPEPPS, ITGB3, EXOSC9, NLRC5, ARG2, TUBB, IL34, DHX58, CTSS, PIAS1, MYD88, DOK2, C8B, CYLD, PDGFB, PSMB8, TCF7, DPP8, PSMD7, SPIB, BPGM, UBC, JAK2, APC, PSMD1, CCL3L3, CD5, ITGB2, ZEB1, BCL11B, SUGT1, SEC24A, WAS, BCL6, POLR3D, GATA3, POLR3G, CTNNBL1, SOX4, PRF1, CTSE, LIF, PTPRC, EGR1, CCL11, IFNGR2, FKBP1A, IKZF3, IFIH1, PANX1, VIPR1, IL16, PTPN2, IL1R1, AICDA, RPS14, SLC3A2, PCBP2, C4BPB, TYK2, VPS33A, SEC61A1, INHBA, PRLR, TAP1, PLEK, OAS1, MLF1, UBE2A, LRRC8A, LBP, RORC, FYN, NCOA6, CSF3R, SLC7A8, CD55, SPTA1, SLC11A2, C1QB, STAT5A, POLR3B, ITGA5, FCN2, CCL3, PSME2, BCAP31, FKBP1B, CCR9, UBE2N, SFRP2, JAM2, ADAM17, ALAS2, CHRNB2, EXOSC3, PSMD11, IL1RAPL1, CR1, GRB7, SLC16A3, ATP1B1, C2, CCL5, IL4R, XBP1, CRTAM, TIRAP, PML, TRIM22, LY86, TRPM4, SELL, F2, MBP, IL1A, CFHR5, CDKN2B, ASH2L, CD38, SLC7A11, OAS3, PRG2, PRDX2, IRGM, PSMD4, HCK, AHSP, SBNO2, SH2B3, TNFSF8, C6, ZC3H8, AP3B1, SFRP1, ATF1, PSEN2, CREB1, HOXA3, PSMA3, ISG20, TSHR, MEN1, CEBPA, BCL11A, POLR3F, IL18RAP, ENAH, S100A13, IRF1, PIK3CA, DOCK2, RAG2, PSMC2, LAX1, PSMA4, HES1, CLEC5A, ADAMDEC1, CASP10, PRTFDC1, STAT1, SEMA4D, CERT1, CCL22, TNFSF12, KYNU, CEBPE, PICALM, MYO1E, TENM1, MAP3K8, PRKCE, PSMA2, PLSCR1, IL12B, ANGPT1, MARCO, UBA52, NCR3, HSPD1, IRF5, TIPE2, GCH1, CX3CR1, FCER1G
Column: pone.0037104.s003.xlsx-GO_002376-Gene_Symbol
Caption: 80% (1078 of 1390 genes) of the human gene orthologs associated with this GO-term (**Table S3**)  Ferret sequence of genes in immune system process (GO:002376). “Gene symbol,” “Description“ and “Human Refseq acc no.” indicate the Human Gene Symbol, the protein description and the accession number from the Human RNA or Human Protein database. “RefSeq RNA Acc. no.” points to the accession number from the RefSeq RNA blast analysis, using all RNA in the GenBank database. “Contig” indicates the ferret contig aligning with the corresponding human gene ortholog. The nucleotide sequence for each contigs is displayed in the column denoted “Ferret Sequence.”(XLSX)  Click here for additional data file

Paper: PMC3350496
